Source: Rummagene, which extracts columns of genes from supplementary tables. Genes are given as human symbols even where the study used another organism, and not in the table's order.

Genes (562): AIRE, ANHX, AR, ARID5B, ARX, ASCL1, ASCL2, ATF3, ATF4, ATOH1, BACH1, BACH2, BARHL2, BARX1, BARX2, BATF, BATF3, BBX, BCL11A, BCL6, BCL6B, BHLHA15, BHLHE22, BMAL1, BNC2, BSX, CBFB, CDX2, CEBPA, CEBPB, CEBPD, CLOCK, CREB3, CREB3L1, CRX, CTCF, CTCFL, CUX1, DBP, DMBX1, DUX4, DUXA, E2F1, E2F3, E2F4, E2F5, E2F6, E2F7, E2F8, EGR2, EHF, ELF1, ELF2, ELF3, ELF4, ELF5, ELK1, ELK3, ELK4, EMX1, EMX2, EOMES, ERG, ESR1, ESR2, ESRRA, ESRRB, ESRRG, ETS1, ETS2, ETV1, ETV2, ETV4, ETV5, ETV6, ETV7, FEV, FIGLA, FLI1, FLII, FOS, FOSB, FOSL1, FOSL2, FOXA1, FOXA2, FOXA3, FOXC1, FOXC2, FOXD2, FOXD3, FOXE1, FOXH1, FOXI1, FOXJ2, FOXJ3, FOXL1, FOXM1, FOXO3, FOXO4, FOXP1, FOXP2, FOXR1, FOXR2, GABPA, GATA1, GATA2, GFI1, GFI1B, GLI3, GSC, GSC2, GSX1, GTF3A, HAND2, HDX, HES1, HES2, HES5, HEY2, HIC1, HIC2, HLF, HNF4A, HOXA1, HOXA10, HOXA11, HOXA13, HOXA4, HOXA9, HOXB13, HOXB3, HOXB5, HOXB7, HOXB8, HOXB9, HOXC10, HOXC11, HOXC12, HOXC13, HOXC9, HOXD10, HOXD11, HOXD12, HOXD13, HOXD4, HOXD9, HSF1, HSF2, HSF5, IKZF1, IKZF3, IRF1, IRF2, IRF3, IRF4, IRF5, IRF7, IRF8, IRF9, IRX1, IRX2, IRX3, IRX5, ISL1, ISL2, JDP2, JUN, JUNB, JUND, KLF12, KLF15, KLF3, KLF6, LEF1, LYL1, MAF, MAFA, MAFB, MAFF, MAFG, MAFK, MAX, MAZ, MEF2C, MEF2D, MEIS1, MEIS2, MEIS3, MESP1, MLX, MNT, MNX1, MSC, MSX2, MXI1, MYB, MYBL2, MYC, MYCN, MYNN, MYOD1, MYOG, NANOG, NEUROD1, NEUROD2, NEUROG2, NFAT5, NFATC1, NFATC2, NFATC3, NFATC4, NFE2, NFE2L1, NFE2L2, NFIC, NFIL3, NFYA, NFYC, NHLH1, NKX2-1, NKX2-2, NKX2-4, NKX2-5, NKX2-8, NKX3-1, NKX6-1, NOTO, NPAS2, NR1D1, NR1D2, NR1H4, NR1I2, NR2C1, NR2C2, NR2E1, NR2E3, NR2F1, NR2F2, NR2F6, NR4A1, NR4A2, NR5A1, NR5A2, NRL, OLIG2, OSER1, OSR1, OSR2, OTX1, OTX2, PATZ1, PAX3, PAX4, PAX5, PAX6, PAX7, PBX1, PBX2, PBX3, PDX1, PITX1, PITX2, PITX3, PKNOX1, PKNOX2, PLAG1, POU1F1, POU2F1, POU2F2, POU2F3, POU3F1, POU3F2, POU3F4, POU4F3, POU5F1, POU5F1B, POU6F1, PPARG, PRDM1, PRDM14, PRDM6, PRDM9, PROX1, PTF1A, RARA, RARB, RARG, RBAK, RBPJ, REL, REST, RFX1, RFX2, RFX3, RFX4, RFX5, RORA, RORB, RORC, RREB1, RUNX2, RUNX3, RXRA, RXRG, SCRT1, SIX5, SMAD2, SMAD3, SMAD4, SNAI1, SNAI2, SNAI3, SOX10, SOX15, SOX18, SOX2, SOX21, SOX3, SOX4, SOX7, SOX8, SP1, SP2, SP4, SPDEF, SPI1, SPIB, SPIC, SREBF2, SRF, SRY, STAT1, STAT2, STAT3, STAT4, STAT5A, STAT5B, TBR1, TBX1, TBX15, TBX18, TBX2, TBX20, TBX3, TBX4, TBXT, TCF12, TCF21, TCF3, TCF4, TCF7, TCF7L1, TCF7L2, TF, TFAP2A, TFAP2B, TFAP2C, TFAP2E, TFDP1, TFE3, TFEB, TGIF1, TGIF2, TGIF2LX, TGIF2LY, THRA, THRB, TWIST1, USF1, USF2, VAX1, VAX2, VENTX, VEZF1, VSX1, WT1, XBP1, XPA, ZBTB12, ZBTB17, ZBTB18, ZBTB20, ZBTB26, ZBTB32, ZBTB42, ZBTB43, ZBTB48, ZBTB6, ZEB1, ZFP1, ZFP14, ZFP28, ZFP3, ZFP41, ZFP69, ZFP69B, ZFP82, ZFX, ZIC1, ZIC2, ZIC3, ZIC4, ZIC5, ZIM2, ZIM3, ZKSCAN1, ZKSCAN3, ZKSCAN7, ZNF10, ZNF114, ZNF12, ZNF124, ZNF132, ZNF135, ZNF136, ZNF141, ZNF143, ZNF146, ZNF154, ZNF175, ZNF181, ZNF182, ZNF189, ZNF19, ZNF197, ZNF2, ZNF205, ZNF211, ZNF212, ZNF214, ZNF22, ZNF222, ZNF224, ZNF232, ZNF235, ZNF25, ZNF250, ZNF254, ZNF26, ZNF260, ZNF263, ZNF264, ZNF267, ZNF273, ZNF274, ZNF280A, ZNF281, ZNF282, ZNF285, ZNF287, ZNF3, ZNF300, ZNF320, ZNF324, ZNF324B, ZNF329, ZNF331, ZNF333, ZNF334, ZNF337, ZNF341, ZNF35, ZNF350, ZNF354A, ZNF384, ZNF394, ZNF398, ZNF41, ZNF415, ZNF416, ZNF419, ZNF431, ZNF432, ZNF436, ZNF44, ZNF442, ZNF449, ZNF45, ZNF467, ZNF468, ZNF479, ZNF480, ZNF484, ZNF486, ZNF487, ZNF492, ZNF519, ZNF527, ZNF528, ZNF534, ZNF540, ZNF543, ZNF547, ZNF548, ZNF549, ZNF550, ZNF561, ZNF565, ZNF567, ZNF569, ZNF570, ZNF580, ZNF582, ZNF584, ZNF596, ZNF605, ZNF613, ZNF620, ZNF621, ZNF667, ZNF675, ZNF677, ZNF680, ZNF681, ZNF695, ZNF7, ZNF707, ZNF708, ZNF71, ZNF711, ZNF713, ZNF730, ZNF736, ZNF749, ZNF75A, ZNF76, ZNF764, ZNF766, ZNF768, ZNF770, ZNF771, ZNF774, ZNF778, ZNF780A, ZNF785, ZNF787, ZNF789, ZNF79, ZNF791, ZNF793, ZNF799, ZNF8, ZNF805, ZNF808, ZNF821, ZNF823, ZNF84, ZNF85, ZNF860, ZNF875, ZNF879, ZNF880, ZNF891, ZNF90, ZNF93, ZNF98, ZSCAN16, ZSCAN22, ZSCAN23, ZSCAN29, ZSCAN31
Column: mmc2.xlsx-TF_prediction-Supplementary_Table_S1_Potential_transcription_factors_associated_with_the_Ccl8_promoter

Paper: PMC13559827
